Paper: PMC7439113
Gene lists read by software from the paper's tables and supplementary files (Rummagene). Names were converted to human gene symbols, whatever the organism studied; row order is not kept.

Column: ol-20-04-11970.nxml--Gene_ID; ol-20-04-11970.nxml--Gene_name
Caption: twenty randomly selected dysregulated genes between OSCC and adjacent tissue samples are summarized in **Table II**  Twenty randomly selected differentially expressed genes between oral squamous cell carcinoma and adjacent tissue samples. The genes selected randomly instead of listing based on rank or fold-change in expressionTFF1MUC19MUC7STATHLYZAQP5SCGB3A1CXCL12CAPN14CPVLS100A7AMMP13PPAN-P2RY11CA9NKX2-5MMP1CLDN20GLDCMCM5PKMYT1
Genes (20): AQP5, CA9, CAPN14, CLDN20, CPVL, CXCL12, GLDC, LYZ, MCM5, MMP1, MMP13, MUC19, MUC7, NKX2-5, PKMYT1, PPAN-P2RY11, S100A7A, SCGB3A1, STATH, TFF1

Column: Supplementary_Data1.xlsx-Table_S1-Table_SI_Differentially_expressed_genes_between_oral_squamous_cell_carcinoma_tissues_and_adjacent_normal_tissues
Caption: II. The P-value and log2 fold-changes of all aberrant expression genes are shown in **Table SI**  Supporting Data
Genes (760): ABCA10, ABCA6, ABCA8, ABI3BP, ABLIM3, ACACB, ACKR1, ACOX2, ACTG2, ADAM12, ADAM23, ADAM33, ADGRA2, ADGRD1, ADH1B, ADRA2A, ADRB2, AGFG2, AIF1L, AIM2, AK9, AKAP12, AKR1B1, AKR1C2, AKR1C3, ALDH1L1, ALOX12B, ALOXE3, AMTN, AMY2B, ANGPTL1, ANK2, ANKRD20A1, ANKRD37, AOC1, AOC3, AOX1, APBB1, APLN, APOBEC3B, APOD, AQP3, AQP5, ARGLU1, ARTN, ASPM, ASPRV1, ATL1, ATP12A, ATP1B3, ATP2A3, ATP6V0A4, AUNIP, AZGP1, B4GALNT1, B4GALNT3, BAIAP2L2, BANK1, BARX2, BATF2, BFSP1, BID, BIK, BLK, BNC1, BOC, BOP1, BPIFA1, BPIFB1, BRIP1, BST2, BTG3, BTNL9, C16orf89, C1orf74, C6orf15, C6orf58, C7, CA9, CAB39L, CALB1, CALML5, CAPN14, CAPN5, CAPS, CAPZA1, CAVIN2, CBX2, CCDC125, CCDC137, CCDC24, CCDC80, CCDC86, CCL11, CCL14, CCL19, CCL21, CCL3, CCN3, CCND2, CD109, CD177, CD19, CD1C, CD200R1, CD22, CD24, CD37, CD48, CD52, CD79B, CDC20, CDC25B, CDC42EP2, CDC45, CDC6, CDC7, CDCA2, CDCA3, CDCA4, CDCA5, CDCA8, CDH26, CDK4, CDK6, CDT1, CEACAM19, CELSR3, CENPF, CENPN, CEP55, CES1, CFAP251, CFD, CGNL1, CH25H, CHEK1, CHORDC1, CHPT1, CHRDL1, CHST9, CHTF18, CIMAP1C, CITED2, CKS1B, CLCA4, CLDN10, CLDN11, CLDN20, CLDN23, CLDN3, CLEC10A, CLEC3B, CLIC6, CLSPN, CLU, CMPK2, CNN1, CNTFR, COBL, COL10A1, COL14A1, COL27A1, COL28A1, COL4A5, COL4A6, COL7A1, COMMD5, COX7A1, COXFA4L2, COXFA4L3, CPED1, CPQ, CPVL, CRACDL, CRACR2B, CREB3L1, CRISP3, CRLF1, CRTAC1, CRYL1, CSF3, CXCL1, CXCL10, CXCL11, CXCL12, CXCL5, CXCL8, CYP1B1, CYP2F1, CYP3A5, CYP4F12, CYSLTR1, CYTL1, CYYR1, DCN, DDIAS, DDX39A, DDX60, DEGS2, DEPDC1, DES, DHX35, DIPK2B, DLX4, DLX5, DMBT1, DNAH17, DPF1, DPT, DTL, DTX1, DUSP1, DUSP14, DUSP7, DUSP9, DZIP1L, E2F1, E2F7, EBF1, ECE2, ECSCR, ECT2, EDNRB, EEF1AKMT3, EFNB1, ELAPOR1, EMCN, EMP1, ENPP4, EPB41L3, EPSTI1, ERN2, EXO1, EXOC3L4, EXOSC4, EXT1, F10, F13A1, F5, FABP4, FAM107A, FAM107B, FAM149A, FAM167A, FAM171A1, FAM174B, FAM3D, FAM89A, FAXDC2, FBLN5, FBXL7, FCER1A, FCHO2, FCMR, FEN1, FERMT1, FFAR2, FGD5, FGD6, FGF11, FGF7, FGFBP2, FKRP, FLAD1, FLT4, FLVCR1, FMO1, FMO2, FMO5, FOS, FOSL1, FOXA1, FOXM1, FOXP1, FOXRED2, FRS2, FRZB, FSCN1, FSTL4, FXYD1, FZD6, G0S2, GABRP, GALNT12, GBP1, GDPD3, GFPT2, GFRA1, GGTA1, GIMAP1, GIMAP7, GIMAP8, GINS1, GINS3, GINS4, GLDC, GLI2, GMDS, GNA14, GNAL, GNG11, GNG7, GPATCH2, GPNMB, GPR157, GPR161, GPRC5B, GPRIN1, GPX3, GREM2, GSTA1, GTPBP4, GTSE1, GYPC, GZMM, HAP1, HAS3, HBA1, HBA2, HBB, HEATR1, HELZ2, HEPHL1, HERC5, HMGA2, HMGCS2, HNMT, HOXB7, HOXD10, HOXD11, HPRT1, HROB, ICA1, IFI27, IFI35, IFI44, IFI44L, IFI6, IFIH1, IFIT1, IFIT2, IFIT3, IGF2BP2, IGF2BP3, IGFBP6, IGFL2, IGSF9, IL11RA, IL12RB2, IL1B, IL33, IL36G, IL36RN, IL4I1, IQCJ-SCHIP1, IQCN, IRAG2, IRF9, IRX4, ISG15, ITM2A, JAG2, JAM2, JAZF1, KANK3, KAT2B, KCNE3, KCNN4, KCTD12, KCTD6, KIAA0930, KIF13B, KIF14, KIF18B, KIF2C, KIF4A, KLF2, KLHDC7B, KLK1, KLK14, KLK5, KLK6, KPNA2, KRT13, KRT14, KRT16, KRT17, KRT34, KRT4, KRT6A, KRT6B, KRT6C, KRT75, KRT78, KRTDAP, LAMA3, LAMB3, LAMC2, LAMP3, LAPTM4B, LCE1C, LCN1, LDB2, LEPR, LGALS9C, LHFPL6, LIFR, LIN9, LIX1L, LMNB2, LMOD1, LPIN1, LPO, LRFN4, LRP8, LRRC26, LRRC8E, LTF, LY6E, LY6K, LYVE1, LYZ, MAD2L1, MAGED4, MAGED4B, MAMDC2, MAN1A1, MAN1C1, MAOB, MAP3K21, MARK1, MASTL, MCM10, MCM2, MCM4, MCM5, MEDAG, MEIS1, MFHAS1, MFSD2A, MGME1, MICAL3, MLPH, MMP1, MMP11, MMP12, MMP13, MMP3, MMRN1, MN1, MPO, MPZ, MRGPRF, MROH2A, MRPL15, MRPL36, MSRA, MSRB1, MT1M, MTBP, MTCL1, MTFR2, MUC12, MUC19, MUC5AC, MUC5B, MUC7, MX1, MYBL2, MYCT1, MYH11, MYLIP, MYO15B, MYO1B, N4BP2L1, NAAA, NCAPH, NCCRP1, NCF2, NETO2, NFATC2, NFIA, NKD2, NKX2-5, NMB, NOP2, NOP56, NOSTRIN, NPDC1, NPNT, NPY1R, NR2F1, NRG1, NTF3, NTN4, NUCB2, NUDT11, NXPH4, OAS2, OAS3, OASL, ODAM, ODC1, OGN, OLFM2, OLFML1, OLFML3, OMG, ORC1, ORC6, OSM, OXGR1, P3H2, PADI1, PAIP2B, PAQR8, PARM1, PARP12, PARP9, PAX1, PCDH1, PDE2A, PDK4, PDZRN3, PES1, PFN2, PGAM5, PGBD5, PGM5, PHF5A, PI3, PID1, PIGR, PIMREG, PIP, PITX2, PKIB, PKMYT1, PKP1, PLA2G4E, PLA2G7, PLAC9, PLAU, PLEKHB1, PLEKHG4, PLEKHS1, PLIN5, PLK1, PLPP3, PNCK, PNPLA2, PNPT1, PODN, POP1, POU6F1, PPAN-P2RY11, PPP1R14C, PPP1R16B, PPP1R3C, PRB3, PRB4, PRELP, PRH1, PRH2, PRKACB, PRKAR2B, PRKDC, PRR15L, PRR4, PSORS1C1, PTGDS, PTGER3, PTGS2, PTHLH, PTPRCAP, PTPRN2, PUF60, PYCR3, RAD51, RAD51AP1, RAD54L, RAI2, RALGPS1, RANGAP1, RARB, RARRES1, RASAL3, RASGRP2, RBP7, RCAN2, RECK, RECQL4, RERE, RERG, RGS20, RHEX, RIC3, RIGI, RIPOR2, RMI2, RNASE4, RNASEH2A, RNF39, RNLS, RPL39L, RRAGD, RSAD2, RSPO1, RUVBL1, S100A7, S100A7A, S1PR1, SASH1, SCARA5, SCEL, SCGB3A1, SCGB3A2, SCIN, SCNN1B, SCO2, SELENBP1, SELENOP, SEPTIN1, SERPING1, SESN1, SFRP1, SFRP2, SH3BGRL2, SHE, SHOX2, SKAP1, SKP2, SLAMF9, SLC13A2, SLC15A2, SLC16A1, SLC20A2, SLC22A3, SLC25A27, SLC26A2, SLC27A1, SLC2A1, SLC35G1, SLC3A2, SLC52A1, SLC7A8, SLIT3, SLITRK6, SLPI, SLURP1, SMOX, SNAPC1, SNED1, SNRPB, SOD3, SORBS1, SORBS2, SORT1, SP5, SPAG5, SPARCL1, SPAST, SPC24, SPDEF, SPINDOC, SPINK5, SPINK7, SPP1, SPRR1B, SPRR2B, SPRR2E, SPRR2G, SPRR4, SPRY2, SRPX2, SSBP2, SSPN, STAC, STAR, STAT1, STATH, STIL, STK39, STPG1, STRIP2, STXBP6, SUGCT, SYNE1, SYNPO2, SYTL2, TACC3, TBC1D31, TEAD4, TEDC2, TENM2, TFF1, TFRC, TGFBR3, TGS1, TIMELESS, TIMP3, TK1, TLCD3A, TLE2, TMEM100, TMEM158, TMEM178A, TMEM184B, TMEM238L, TMEM250, TMEM47, TMEM98, TNFRSF12A, TNNI3, TNNT1, TNS2, TNXB, TONSL, TOX3, TPX2, TRIM31, TRIP13, TRMT61A, TROAP, TRPV3, TSKS, TSPAN10, TSPAN8, TTC21A, TTLL3, TTYH2, TYMP, UBE2C, UBE2L6, UBE2S, UBE2T, UBL3, UCHL1, UGT8, UHRF1, ULBP2, USP18, VEGFC, VIM, VIT, WDHD1, WDR62, WFDC2, WNT7B, XAF1, XPR1, XRCC2, ZDHHC20, ZFP36L2, ZFP64, ZG16B, ZNF254, ZNF521, ZNF593

Column: Supplementary_Data1.xlsx-Table_S1-Unnamed_7
Caption: II. The P-value and log2 fold-changes of all aberrant expression genes are shown in **Table SI**  Supporting Data
Genes (761): ABCA10, ABCA6, ABCA8, ABI3BP, ABLIM3, ACACB, ACKR1, ACOX2, ACTG2, ADAM12, ADAM23, ADAM33, ADGRA2, ADGRD1, ADH1B, ADRA2A, ADRB2, AGFG2, AIF1L, AIM2, AK9, AKAP12, AKR1B1, AKR1C2, AKR1C3, ALDH1L1, ALOX12B, ALOXE3, AMTN, AMY2B, ANGPTL1, ANK2, ANKRD20A1, ANKRD37, AOC1, AOC3, AOX1, APBB1, APLN, APOBEC3B, APOD, AQP3, AQP5, ARGLU1, ARTN, ASPM, ASPRV1, ATL1, ATP12A, ATP1B3, ATP2A3, ATP6V0A4, AUNIP, AZGP1, B4GALNT1, B4GALNT3, BAIAP2L2, BANK1, BARX2, BATF2, BFSP1, BID, BIK, BLK, BNC1, BOC, BOP1, BPIFA1, BPIFB1, BRIP1, BST2, BTG3, BTNL9, C16orf89, C1orf74, C6orf15, C6orf58, C7, CA9, CAB39L, CALB1, CALML5, CAPN14, CAPN5, CAPS, CAPZA1, CAVIN2, CBX2, CCDC125, CCDC137, CCDC24, CCDC80, CCDC86, CCL11, CCL14, CCL19, CCL21, CCL3, CCND2, CD109, CD177, CD19, CD1C, CD200R1, CD22, CD24, CD37, CD48, CD52, CD79B, CDC20, CDC25B, CDC42EP2, CDC45, CDC6, CDC7, CDCA2, CDCA3, CDCA4, CDCA5, CDCA8, CDH26, CDK4, CDK6, CDT1, CEACAM19, CELSR3, CENPF, CENPN, CEP55, CES1, CFAP251, CFD, CGNL1, CH25H, CHEK1, CHORDC1, CHPT1, CHRDL1, CHST9, CHTF18, CIMAP1C, CITED2, CKS1B, CLCA4, CLDN10, CLDN11, CLDN20, CLDN23, CLDN3, CLEC10A, CLEC3B, CLIC6, CLSPN, CLU, CMPK2, CNN1, CNTFR, COBL, COL10A1, COL14A1, COL27A1, COL28A1, COL4A5, COL4A6, COL7A1, COMMD5, COX7A1, COXFA4L2, COXFA4L3, CPED1, CPQ, CPVL, CRACDL, CRACR2B, CREB3L1, CRISP3, CRLF1, CRTAC1, CRYL1, CSF3, CXCL1, CXCL10, CXCL11, CXCL12, CXCL5, CXCL8, CYP1B1, CYP2B6, CYP2F1, CYP3A5, CYP4F12, CYSLTR1, CYTL1, CYYR1, DCN, DDIAS, DDX39A, DDX60, DEGS2, DEPDC1, DES, DHX35, DIPK2B, DLX4, DLX5, DMBT1, DNAH17, DPF1, DPT, DTL, DTX1, DUSP1, DUSP14, DUSP7, DUSP9, DZIP1L, E2F1, E2F7, EBF1, ECE2, ECSCR, ECT2, EDNRB, EEF1AKMT3, EFNB1, ELAPOR1, EMCN, EMP1, ENPP4, EPB41L3, EPSTI1, ERN2, EXO1, EXOC3L4, EXOSC4, EXT1, F10, F13A1, F5, FABP4, FAM107A, FAM107B, FAM149A, FAM167A, FAM171A1, FAM174B, FAM3D, FAM89A, FAXDC2, FBLN5, FBXL7, FCER1A, FCHO2, FCMR, FEN1, FERMT1, FFAR2, FGD5, FGD6, FGF11, FGF7, FGFBP2, FKRP, FLAD1, FLT4, FLVCR1, FMO1, FMO2, FMO5, FOS, FOSL1, FOXA1, FOXM1, FOXP1, FOXRED2, FRS2, FRZB, FSCN1, FSTL4, FXYD1, FZD6, G0S2, GABRP, GALNT12, GBP1, GDPD3, GFPT2, GFRA1, GGTA1, GIMAP1, GIMAP7, GIMAP8, GINS1, GINS3, GINS4, GLDC, GLI2, GMDS, GNA14, GNAL, GNG11, GNG7, GPATCH2, GPNMB, GPR157, GPR161, GPRC5B, GPRIN1, GPX3, GREM2, GSTA1, GTPBP4, GTSE1, GYPC, GZMM, HAP1, HAS3, HBA1, HBA2, HBB, HEATR1, HELZ2, HEPHL1, HERC5, HMGA2, HMGCS2, HNMT, HOXB7, HOXD10, HOXD11, HPRT1, HROB, ICA1, IFI27, IFI35, IFI44, IFI44L, IFI6, IFIH1, IFIT1, IFIT2, IFIT3, IGF2BP2, IGF2BP3, IGFBP6, IGFL2, IGL, IGSF9, IL11RA, IL12RB2, IL1B, IL33, IL36G, IL36RN, IL4I1, IQCJ-SCHIP1, IQCN, IRAG2, IRF9, IRX4, ISG15, ITM2A, JAG2, JAM2, JAZF1, KANK3, KAT2B, KCNE3, KCNN4, KCTD12, KCTD6, KIAA0930, KIF13B, KIF14, KIF18B, KIF2C, KIF4A, KLF2, KLHDC7B, KLK1, KLK14, KLK5, KLK6, KPNA2, KRT13, KRT14, KRT16, KRT17, KRT34, KRT4, KRT6A, KRT6B, KRT6C, KRT75, KRT78, KRTDAP, LAMA3, LAMB3, LAMC2, LAMP3, LAPTM4B, LCE1C, LCN1, LDB2, LEPR, LGALS9C, LHFPL6, LIFR, LIN9, LIX1L, LMNB2, LMOD1, LPIN1, LPO, LRFN4, LRP8, LRRC26, LRRC8E, LTF, LY6E, LY6K, LYVE1, LYZ, MAD2L1, MAGED4, MAGED4B, MAMDC2, MAN1A1, MAN1C1, MAOB, MAP3K21, MARK1, MASTL, MCM10, MCM2, MCM4, MCM5, MEDAG, MEIS1, MFHAS1, MFSD2A, MGME1, MICAL3, MLPH, MMP1, MMP11, MMP12, MMP13, MMP3, MMRN1, MN1, MPO, MPZ, MRGPRF, MROH2A, MRPL15, MRPL36, MSRA, MSRB1, MT1M, MTBP, MTCL1, MTFR2, MUC12, MUC19, MUC5AC, MUC5B, MUC7, MX1, MYBL2, MYCT1, MYH11, MYLIP, MYO15B, MYO1B, N4BP2L1, NAAA, NCAPH, NCCRP1, NCF2, NETO2, NFATC2, NFIA, NKD2, NKX2-5, NMB, NOP2, NOP56, NOSTRIN, NPDC1, NPNT, NPY1R, NR2F1, NRG1, NTF3, NTN4, NUCB2, NUDT11, NXPH4, OAS2, OAS3, OASL, ODAM, ODC1, OGN, OLFM2, OLFML1, OLFML3, OMG, ORC1, ORC6, OSM, OXGR1, P3H2, PADI1, PAIP2B, PAQR8, PARM1, PARP12, PARP9, PAX1, PCDH1, PDE2A, PDK4, PDZRN3, PES1, PFN2, PGAM5, PGBD5, PGM5, PHF5A, PI3, PID1, PIGR, PIMREG, PIP, PITX2, PKIB, PKMYT1, PKP1, PLA2G4E, PLA2G7, PLAC9, PLAU, PLEKHB1, PLEKHG4, PLEKHS1, PLIN5, PLK1, PLPP3, PNCK, PNPLA2, PNPT1, PODN, POP1, POU6F1, PPAN-P2RY11, PPP1R14C, PPP1R16B, PPP1R3C, PRB3, PRB4, PRELP, PRH1, PRH2, PRKACB, PRKAR2B, PRKDC, PRR15L, PRR4, PSORS1C1, PTGDS, PTGER3, PTGS2, PTHLH, PTPRCAP, PTPRN2, PUF60, PYCR3, RAD51, RAD51AP1, RAD54L, RAI2, RALGPS1, RANGAP1, RARB, RARRES1, RASAL3, RASGRP2, RBP7, RCAN2, RECK, RECQL4, RERE, RERG, RGS20, RHEX, RIC3, RIGI, RIPOR2, RMI2, RNASE4, RNASEH2A, RNF39, RNLS, RPL39L, RRAGD, RSAD2, RSPO1, RUVBL1, S100A7, S100A7A, S1PR1, SASH1, SCARA5, SCEL, SCGB3A1, SCGB3A2, SCIN, SCNN1B, SCO2, SELENBP1, SELENOP, SERPING1, SESN1, SFRP1, SFRP2, SH3BGRL2, SHE, SHOX2, SKAP1, SKP2, SLAMF9, SLC13A2, SLC15A2, SLC16A1, SLC20A2, SLC22A3, SLC25A27, SLC26A2, SLC27A1, SLC2A1, SLC35G1, SLC3A2, SLC52A1, SLC7A8, SLIT3, SLITRK6, SLPI, SLURP1, SMOX, SNAPC1, SNED1, SNRPB, SOD3, SORBS1, SORBS2, SORT1, SP5, SPAG5, SPARCL1, SPAST, SPC24, SPDEF, SPINDOC, SPINK5, SPINK7, SPP1, SPRR1B, SPRR2B, SPRR2E, SPRR2G, SPRR4, SPRY2, SRPX2, SSBP2, SSPN, STAC, STAR, STAT1, STATH, STIL, STK39, STPG1, STRIP2, STXBP6, SUGCT, SYNE1, SYNPO2, SYTL2, TACC3, TBC1D31, TEAD4, TEDC2, TENM2, TFF1, TFRC, TGFBR3, TGS1, TIMELESS, TIMP3, TK1, TLCD3A, TLE2, TMEM100, TMEM158, TMEM178A, TMEM184B, TMEM238L, TMEM250, TMEM47, TMEM98, TNFRSF12A, TNNI3, TNNT1, TNS2, TNXB, TONSL, TOX3, TPX2, TRIM31, TRIP13, TRMT61A, TROAP, TRPV3, TSKS, TSPAN10, TSPAN8, TTC21A, TTLL3, TTYH2, TYMP, UBE2C, UBE2L6, UBE2S, UBE2T, UBL3, UCHL1, UGT1A5, UGT8, UHRF1, ULBP2, USP18, VEGFC, VIM, VIT, WDHD1, WDR62, WFDC2, WNT7B, XAF1, XPR1, XRCC2, ZDHHC20, ZFP36L2, ZFP64, ZG16B, ZNF254, ZNF521, ZNF593
